Paper: PMC8080081
Gene lists read by software from the paper's tables and supplementary files (Rummagene). Names were converted to human gene symbols, whatever the organism studied; row order is not kept.

Column: mmc7.docx-0-Gene
Genes (19): ATG16L2, GABARAPL2, MAPK9, BIRC5, ST13, ATF4, BNIP3, SAR1A, MAP1LC3B, ATG4A, BNIP1, CCR2, VAMP7, TP73, ATG12, GAPDH, BAK1, STK11, FKBP1A

Column: mmc6.docx-0-Gene
Genes (27): GOPC, GABARAPL1, HSPA5, RAB1A, HSP90AB1, EIF2S1, FADD, MAP1LC3B, BNIP3, CDKN2A, IFNG, NCKAP1, TP73, EGFR, ATG5, GABARAPL2, SAR1A, IKBKB, USP10, VAMP7, VEGFA, CAPN10, ST13, GAPDH, MAPK9, NKX2-3, CCR2
